Gene lists read by software from the paper's tables and supplementary files (Rummagene). Names were converted to human gene symbols, whatever the organism studied; row order is not kept.

Genes (6): IL1A FAM156A PI16 AMTN IDO1 LUM
Column: atm-08-15-925.nxml--Name
Caption: 20 ng of sample was subjected to qPCR analysis using the primers listed in **Table S1**  Primer sequencesPI16LUMIL1AIDO1AMTNFAM156Aβ-ACTIN

Paper: PMC7475411
